Paper: PMC7982713
Source: Rummagene, which extracts columns of genes from supplementary tables. Genes are given as human symbols even where the study used another organism, and not in the table's order.

Column: ott-14-1969.nxml--Target_Gene
Caption: squamous cell carcinoma.102 A list of EMT-related genes targeted by MSI2 is summarized in **Table 3**  Summary of EMT-Associated Genes Directly Targeted by MSI2KRASPTENTGF-βR1SMAD3HMGA2Jagged-1NumbIL6STTP53INP1
Genes (6): PTEN, IL6ST, HMGA2, SMAD3, TP53INP1, KRAS
